Source: Rummagene, which extracts columns of genes from supplementary tables. Genes are given as human symbols even where the study used another organism, and not in the table's order.

Genes (802): MYL6 CENPO RRP1B ZMAT2 INTS11 MED23 PHF8 NAT10 ADAR IWS1 HCFC2 TRAPPC14 MAX LBR CDC5L TFEB ZMAT3 RRP36 RCOR1 EIF3F RMP64 BOP1 EHMT2 LIMA1 ASH2L MLEC EIF3L PARP1 WDR43 PRMT1 TINF2 INTS7 RTCB SETD2 EMC8 RBM15 CD36 U2SURP RIF1 FKBP3 WDR89 RBM39 WBP11 CDK2 UHRF1 DCP1A DUS3L NEIL1 THYN1 UTP15 RBBP5 NPM3 PNKP NOL6 EZH2 RRBP1 PSMD4 SPEN CCAR2 NUP50 RPP30 PSIP1 POLR2D HNRNPL ATRX SURF6 CDCA2 CDK9 KMT2B MCM6 KAT8 RBBP7 INTS5 ZNF22 RPA2 CMC1 RAP1B VDAC1 STRN H2AX RBM14 CTCF BUB3 MRE11 NOP53 RAD21 MYO1E RFTN1 MYEF2 IMP3 NOP14 HADHB EIF3I LSM3 SENP7 UTP4 ZC3H8 BCAS2 KDM1B SP2 NMT1 ITIH2 GNAI2 NOL10 FLNB DNMT1 PRPF3 IRF8 CROCC ABCD3 PPP1CB SREK1 CPSF3 HNRNPF PLRG1 KIF2A CTR9 SRSF7 MSI2 DDX21 MPHOSPH10 RPRD2 SMC5 SKIC8 MTF2 PYM1 SYMPK PPP2R1A NCOA5 FMR1 DHX33 UBTF TRA2B LACTB WDR55 SUPT5H RCL1 NUP43 RPF1 CBX2 WDR33 ERC2 DDX56 MACF1 RFC3 SMC2 BUD23 KAT5 THOC2 GNAI3 PCID2 EMC3 DDX41 CHD7 SAFB RRP8 SON LSP1 TRAF3IP3 ICAM2 CENPV VPS72 MAK16 EEF1A1 DDOST RPS19BP1 CWC27 POLR1D CXXC1 SRPRB SNRPD2 EEF1G WIZ SRSF1 DDX55 TBP POLR2B GNL3 DDX42 SMC3 SMC4 EIF3M CTBP1 RRP7A ADNP RIOX2 NAA40 NUP98 SIPA1 NCLN NSD1 SLU7 GRWD1 CPSF2 CHERP SRSF2 DDX54 MRTO4 NOL8 MTA1 AATF SF3B1 HMGA1 SIN3A EIF3C CBLL1 DEK RBBP4 AVIL NHP2 UPF1 G3BP2 RBM42 ESRRA NOP9 ERCC2 SUPT6H PPWD1 ESCO2 NCBP1 CENPC TRMT1L ATAD5 PTBP1 CREB1 MATR3 LMNB1 NONO PARN NOP16 EMC7 PPIL4 RPN2 SUDS3 KRR1 UTP6 CUX1 NACA DDX50 RP1 NOC2L UBQLN2 EIF2A RBM34 U2AF1 SF3A2 RRAS2 YAF2 IKZF1 NOSIP UTP11 TIAL1 WDR3 NCBP2 INTS8 SAP30 RALB RAB8A ITPR3 XPC CDK12 TWF2 RRS1 NEDD8 FYTTD1 SRRM2 NOL11 NOP10 FIZ1 HACD2 DDX31 MYH9 TEX10 RRP1 SLTM TRRAP UTP20 KIF23 RAB35 TCEA1 THOC1 TMA16 AIMP1 CPSF1 CDC73 CCAR1 KDM5A PPP1R3A SENP3 CWC15 WDR1 CUL4A SYF2 PHF6 RBM10 NCBP3 PCNA CDC27 MCM7 CHD4 MBD2 PNO1 SF3B4 INTS10 SPTBN1 SS18 PBRM1 HSPB8 ATF7 AKAP9 SUMO2 DDX52 KHSRP ZFP28 SP110 PUM3 ZNF48 HNRNPD ABT1 NUP85 GHITM ANAPC5 GTPBP4 IKZF3 MYO5A LSM8 FUBP1 BUD31 MOCS3 PUF60 RRP12 ILF3 XAB2 PPP1CA RAD50 SGF29 SGO1 RBM28 CCNK SF3B5 POP4 BLM ALYREF SIN3B DKC1 CBX5 CDC16 PSMD6 RBMX PCGF1 INTS9 AP2A2 RBM8A AAAS SNW1 CELF2 ACTN4 PRPF19 ELAVL1 PABPC1 MTDH RPP38 RAC1 KDM2A PDIA3 PHF2 NUP37 THOC3 MORC3 BRD2 KIFC1 POLR2A SMARCB1 XRN2 TOE1 MSH3 SAMD1 PTBP3 MAP4 POLR3C ISY1 CMC2 NIP7 ORC6 HNRNPM DHX15 PURB BRD8 HSPA9 NUMA1 KMT2D ACAD9 NPM1 DHX36 RNPS1 FEN1 FANCI ZCRB1 XRCC1 WDR76 CPSF4 NSMCE3 RBMX2 BRD7 KPNB1 DDX5 TRIM28 CDC23 AURKB GPKOW TAF1 THOC7 NOLC1 MOB4 RRP15 ABCF1 HNRNPC MBD3 PHF5A CASZ1 PCBP2 DDX17 NXF1 TMOD3 SAP18 TERF2 KRI1 MT-CO2 TPR EEF1D AIMP2 CDK7 BANP FUS NOC4L HNRNPK MTREX NUDT21 RALA PWP2 ARPC3 MCM2 AP2B1 SMC1B DAXX CDC40 LSM2 SFXN1 CUL4B RBM19 NIPBL SRSF5 SF3A3 MTCH2 RACK1 POLDIP3 GNL3L HDAC1 WDR82 NSUN2 CHAF1A RCC1 EIF3E DIDO1 ARPC2 PTBP2 PQBP1 RBM5 DHX29 CSNK2B INTS12 TOX4 THOC5 FXR1 DIS3 SRSF6 AHCTF1 VRK3 VDAC3 EED LAS1L CBX1 PAF1 WDR74 KMT2A TSR1 CKAP5 PTPRC VRK1 EDC4 WDR18 NOMO1 ABCF2 LARP7 FRG1 NSD2 MYH14 EP400 PPIE SP3 POLR1G PHB2 RBM45 RBP2 DDX6 AZIN2 FOXR1 SMNDC1 APEX1 SNIP1 CBX3 TRAM1 CAPZB RTRAF DDX1 LARP1 NSUN5 GAR1 KNOP1 RBM22 HACD3 POLR1F WDR46 MAGOHB CHTOP SNRPA SAFB2 GPRIN3 BRD4 BRD3 BZW1 NUSAP1 G3BP1 GLYR1 STRN3 CARF CWC22 RPF2 SPIN1 NSA2 CDCA5 LYN KAT7 STRBP ARID2 ORC3 LSM4 CPSF7 RBM4 EMG1 AQR RBM26 MYO1D MRGBP MCRS1 EIF3G MBD1 CECR2 REXO4 PHF23 MDC1 PWP1 ESS2 ORC1 PPIG KIF2C RFX1 RFC1 TOP1 U2AF2 RPA1 NFKB2 NFRKB PGAM5 AIFM1 DDX3X MEN1 ZFR SRRM1 SP1 MYO1C DDX18 RAB5C RBM25 MAZ DMAP1 HM13 DDB1 PCBP1 EIF3H EIF3B TECR SARNP KIN MTA3 IMP4 PHF14 CHD2 BUD13 REEP4 HDAC2 DDX24 FBLL1 RFC2 CTSV PHB1 HELLS LRWD1 GTF2I C1QBP PARP2 SACS CHD1 PYHIN1 RPL14 FCF1 BRCC3 WDR12 NUP42 PINX1 NFYC PPIB UQCRC2 SMU1 SRSF9 UQCRC1 RFC4 POLR1E NVL PHC2 NOP56 PARL STAG1 DHX8 ERH DDX47 RALY CHAF1B TAF5 TWF1 ERCC3 EIF3D EIF3A SF3B3 TRIP12 CDYL PHF20 SYK SNRPD1 STAU2 RBM3 MCM4 BAZ1A SF3B6 TOP2B BRPF1 RPN1 EHMT1 CBX8 DHX9 MECP2 PURA RIOX1 NFIC RBBP6 ORC4 THOC6 ORC5 PDS5A UTP3 DDX51 BAZ1B SMC1A TOMM40 BAG2 HNRNPU PABPN1 RBM17 NLE1 DHRS4 RAN HMGN5 BAZ2A H2AZ2 MCM5 SATB2 PELP1 VAPA NOP2 RBPJ ORC2 ATAD2 SRBD1 MAU2 PRC1 EEFSEC TBL3 LYAR CEBPZ SRSF3 MTA2 NOL7 POLR2G COIL STAG2 TASOR PPIL1 PRPF31 TRA2A CLK1 UTP18 DOCK8 SCAF8 KDM1A TEFM DDX46 LSM6 NOL12 POLR2C MBNL1 FYN DDX10 NFKB1 CELF1 TOP2A SRPK1 SMC6 RCC2 RPP40 ACTB TERF1 SF3A1 TBL2 WDR5 UTP23 LRCH1 CCNL1 PHF10 CSTF3 TCF20 MEAF6 PDCD11 NOP58 UIMC1 PA2G4 NOL9 PAX5 EEF1B2 TBL1X RFC5 FBXW11 RUNX1 DHX30 ARPC4 RBM7 CHD5 SND1 RGS11 HMGN2 SNRPD3 WDR75 PSPC1 UTP25 MYO1G PHIP PPIH NGDN DRG1 MED1 EBNA1BP2 PRR12 BRWD1 HCFC1 TPX2 DDX27 SRSF4 CSTF2 PDS5B API5 KIF22 VDAC2 ING5 AP2M1 ITGAM NOC3L TAF9 SUZ12 ESF1 INO80 KTN1 SRRT ILF2 SSRP1 DDX49 SFPQ MNT MCM3 ZMYM4 HELZ2 POGZ STT3A POLR1C
Column: 41467_2024_51166_MOESM4_ESM.xlsx-Exp_1_Fwd-Gene_ID

Genes (787): UTP15 NONO PRR12 U2SURP CENPA HMGA1 SRSF9 MAU2 THYN1 CDCA2 NSMCE3 PCID2 TRRAP NFYA MRE11 PHF14 WDR5 LARP7 DDX47 PELP1 ATF2 TRMT1L DDX50 STRAP SGF29 NCLN BUB3 EEFSEC ALYREF PLRG1 MCM3 NOL7 PARN PARP1 NHP2 RPL14 FRG1 LSM8 ZMAT3 SENP3 FYN RPS19BP1 JUNB DUS3L SF3A1 LSM4 NPM3 CDK1 ABCF1 TBL3 REEP4 DHRS4 POLDIP3 SRRM1 RBM7 DDX46 HADHA NIP7 CBX1 XRCC1 PHF6 RPP40 SRSF1 HSPB8 AIFM1 PUM3 MBD2 EBNA1BP2 PPIL1 EDC4 DDX6 MSL1 DEK SYK DRG1 FXR1 ABCD3 KRI1 HDAC2 CAPZB DHX9 HELZ2 CWC15 PCLAF TPX2 CSTF1 WDR33 GNL3 ASH2L SMARCB1 ELL CUL1 POLR2G RBM15 EZH2 MBTD1 SRRM2 NUP85 MTA1 MAGT1 BAZ2A POLR1F RFC1 EIF3B MOCS3 PURB DDX18 SAFB2 RCL1 IFRD1 DDX42 NGDN VDAC1 RPP38 UQCRC2 CELF2 GINS4 HNRNPD DDB1 EIF3H CCNK PTBP2 KHSRP SP110 SFPQ SNRPA ATP6V1D RCC1 ATAD2 SF3A2 SPTBN1 ESF1 WDR76 EIF3G MYO1D PHC2 AIMP2 CIRBP SLTM PWP2 MAX KIF4A SF3B5 EEF1D STAG2 EIF3D PDS5B ARID2 HACD3 DHX8 ARPC3 BRD8 KRR1 DDX5 RBM34 GPKOW CCAR1 FKBP3 SRSF6 NIPBL RBM22 CPSF7 GAR1 NFYC DLD SNRPD2 THOC1 ARPC4 BRD2 LIMA1 XRN2 SIN3B MYO1E UTP18 CECR2 TRA2B RGS11 QKI WIZ APEX1 HELLS MTA3 NUP37 FBXW11 ILF3 RBM45 NOP10 C1QBP ACTG1 NUP42 UPF1 BUD23 DHX33 SUPT6H SPIN1 MYEF2 EED SAFB ZFR POLR2I GRWD1 CSNK2B WDR1 MDC1 FUBP1 RPF1 HSD17B10 C19orf53 NSA2 THOC5 MORC3 OSTC UIMC1 DDX17 INTS9 SMC1A GCC2 CDK2 MBD1 CHD5 AKAP9 KIFC1 PWP1 SIN3A TERF1 PPIE PGAM5 MYO1G TAF1 RRP12 HDGF PPP1CB SETD2 POLR2D RBM17 BRPF1 CENPC INO80 ILF2 VRK1 CBX4 RBPJ CDKN2A CNBP ANAPC5 VAPA NOL10 PSMD6 EDF1 PRC1 RFC4 ABT1 ESS2 KMT2B RBBP4 ATP5PO RNPS1 MEF2B HMGN2 TERF2 USF2 PNO1 RBM19 NOP14 KIN KIF2A GLYR1 MTA2 PA2G4 FOXR1 VRK3 PARP2 IRF8 TFRC RFC2 SF3B4 MTDH MYO1C DIDO1 NCBP2 MTREX ITIH2 PPP1CA PHF20 CWC22 SAP30 FYTTD1 DDOST PHB1 SF3B6 THOC6 SF3B3 HNRNPF RTRAF PABPN1 MCM2 ERCC3 MYH9 NFRKB NOP16 GTF2I U2AF2 SNRPD3 TECR WDR89 WDR82 POLR1D LBR KDM1A HMGN5 CBX2 DDX20 UCHL5 SF3B1 RMP64 NRF1 DDX1 RBM8A EWSR1 NSD2 CBX5 SURF6 RREB1 DDX27 XPC THOC7 WDR3 UTP25 PRPF3 ADNP COIL RPRD2 POLR1G ORC2 POGZ TAF1A PDS5A GNL3L CTSV THOC3 RBM3 RP1 DOCK8 BOP1 PTBP1 IKZF3 CDC16 UBTF DNMT1 POP4 CPSF2 NOP58 BRCC3 TWF2 UTP20 SRSF3 CDC23 PPWD1 NPM1 STAG1 NOL11 RPP30 ELMO1 RPN1 RBMX2 CXXC1 INTS7 MTCH2 RAD50 POLR2C REST MLEC CHAF1B ANXA6 MRGBP NOP53 ZMYM4 DHX30 TPR CKAP5 VPS72 TEX10 TRA2A CPSF6 MIER1 DDX51 RRP8 HNRNPK AATF ING5 KNOP1 NCBP1 SNW1 CPSF1 IMP3 HSPA9 CHERP SUPT5H ORC5 WDR12 POLR2B ATF7 NEDD8 SIPA1 PINX1 BRD4 SMC4 CDC5L LSM3 CUL4A DMAP1 MBD3 TCEA1 ATRX NCOA5 MCM4 SMC6 RIOX1 CALR ORC3 KIF23 INTS11 CARF ORC1 NOC3L LSM7 SSRP1 CDC40 NOL12 NUMA1 UHRF1 NBN WDR43 TINF2 ZCRB1 RBM5 IKZF1 SAMD1 UTP11 TADA3 LRWD1 PSIP1 IWS1 TMCO1 RYBP ELOA PCGF1 DDX10 DAXX G3BP1 SMC5 PCNA DOCK2 PURA MEAF6 CMC2 EIF3A TCF20 EIF2A HNRNPL SUZ12 EIF3F EMG1 PARL POLR2J SYMPK RCC2 INTS5 H2AX GPRIN3 RBM27 CDC27 POLR2A LYN PDIA3 YAF2 SP3 CUX1 MTF2 PCBP2 SATB2 CDC73 NMT1 PHB2 RALY ESCO2 CDK12 EP400 SRSF2 PPIG NUP50 CCAR2 WDR55 INTS10 RIF1 PYM1 SRRT TOE1 VDAC2 DDX31 WDR75 FMR1 SRBD1 DHX29 KPNB1 NDC1 CBX8 RPP14 PNKP MSH3 KAT8 AIMP1 MACF1 DKC1 CTBP1 BRD7 DIS3 TRAPPC14 DDX21 SARNP RFC3 MRTO4 FNBP4 LACTB PTBP3 PTPRC POLR3C SMC2 TRIP12 JMJD6 LYAR MOB4 BRD3 RAB7A EEF1G NCBP3 TBP EMC3 PUF60 MATR3 XAB2 TRMT61A NUSAP1 SON POLR1C RBM39 PCM1 DDX49 WDR46 ELAVL1 ACTB PABPC1 API5 MED1 STRBP EEF1B2 MYL6 NFKB1 RBBP7 CDC42 SMU1 CHTOP PPIL3 BAZ1B EIF3I HCFC1 PHF2 NOLC1 MECP2 HNRNPU WBP11 DDX24 KIF22 GHITM DDX52 MAZ SP1 SRSF7 EHMT1 SLU7 RPF2 TOP2B SF3A3 HNRNPC MCM6 WDR74 CDK9 BCAS2 AP2M1 LSM2 NVL VAPB KMT2A PPP1R3A GTPBP4 SAP18 LARP1 KMT2D RRP1 CREB1 NFKB2 NSRP1 ICE1 PSPC1 RBP2 PRPF19 KAT6A UTP23 CWC27 PRPF31 PPIH CSTF2 SCAF8 HCFC2 EIF3C UBAP2 DHX15 ITGAM SKIC8 FBLL1 LAS1L EIF3M EIF3E DDX56 RFC5 NOL6 KAT7 MAK16 THOC2 KDM2A ISY1 ERH PAF1 LSP1 RIOX2 KDM1B MCM5 SRSF4 PDCD11 NSUN2 LEO1 CUL4B SPEN CHD7 NFYB NOC4L BUD13 SRP54 AKAP8 SMC1B RRP1B RPA2 EHMT2 PHF10 RFTN1 CPSF4 LSM6 NSUN5 REXO4 GNAI3 RBBP6 DERL1 RASA3 UTP3 OGT ZNF22 CHD4 CENPV CBLL1 NOP2 SYF2 BUD31 TAF5 PBRM1 CROCC AP2B1 RBM42 EIF3L PHF5A CCNL1 AQR ARRB2 SKP1 HADHB SRSF5 AHCTF1 CD36 TAF6 NUP43 RPN2 RRAS2 RRP7A TWF1 NXF1 TSR1 CDYL RPA1 SREK1 MCRS1 SNIP1 CDCA5 NUP98 RBM14 TOP2A RTCB NLE1 ARPC2 PHF19 FANCI CHAF1A UTP4 NOL8 TRIM28 CELF1 ATAD5 MCM7 SMC3 NEIL1 TBL2 NOL9 NOC2L RBM25 DDX41 VDAC3 HNRNPM BCCIP PPIB RACK1 CLPP SS18 TMA16 PRMT1 BAZ1A WDR18 CEBPZ CTR9 AVIL NUFIP2 MT-CO2 CPSF3 FUS WHR1 HM13 IMP4 SFXN1 RRP36 RRBP1 RECQL5 SUDS3 TAF2 POLR1E TRAM1 RNPC3 SRPRB DDX54 NOMO1 PHF8 NUDT21 SNRPD1 ZNF48 RBBP5 PPIL4 RRS1 RBM26 KDM5A KTN1 PQBP1 RP9 RRP15 ZMAT2 MPHOSPH10 MEN1 MYH14 NOP9 NAA40 SND1 NAT10 TBL1X TICRR INTS12 CMC1 G3BP2 NOP56 FEN1 SMNDC1 CBX3 RBMX
Column: 41467_2024_51166_MOESM4_ESM.xlsx-Exp_1_Rev-Gene_ID

Genes (1635): NUP50 EIF2S2 CSNK2A1 EIF3C PYHIN1 SCAF11 UBTF UQCRC2 PPIB CPSF7 TAF8 PPP1CB KAT7 MEF2B UBAP2L DDX18 SPTBN1 PRPF38B NCAPD3 ESCO2 PINX1 DNAJC9 KIN G3BP1 UQCRQ SRBD1 ITPR3 MYO6 ATP5PO INTS1 ATP6V1C1 CDC5L RPL28 RPL34 NUP210 MAU2 TECR HNRNPDL MTX2 EIF4A3 MYL6 ARID1B RPF2 VDAC3 DHX37 U2SURP BRD2 ZNF638 CPSF4 BAG2 PRKACA STRIP1 PHIP SNRPB BOP1 TRIM27 XPO1 BUD13 ZNF326 DUS3L TBL2 PSMA5 FAM76B CLK1 PSMD13 CALR CORO1B LSM6 HNRNPR GEMIN4 PHC2 FTSJ3 EIF3I SRSF10 GTF3C3 RPS10 EIF4E ZNF787 SMARCB1 PRMT1 CHAF1A EXOSC1 CYC1 PRC1 PWP2 SF3B1 RRP15 RAP1A RIOX2 BAZ2B ZNF592 TRAF3IP3 EP400 SERBP1 RBPJ UTP6 COX4I1 ORC5 AIFM1 RPL5 ATP5F1D PAXIP1 LSM5 BICRA PRPF40A THOC1 EEF1B2 LARP1 INTS14 CFAP20 EIF3L IKZF1 DDX56 ZNF593 ST14 PDHA1 INO80B NIFK KMT2D ZMAT3 NSA2 TIMM23 RPA2 ALDH18A1 MBD3 CPSF3 KDM1B RPS9 CBX2 DCAF13 PUF60 USP39 COX5A NOP16 KRTCAP2 EEF1D DDX52 HDGF MAX PPP2CA RPL10A LSM7 DNTTIP2 SF3B2 RPL36 SSR4 ALYREF CBX4 LSM4 POLR2B EEF2 PPP2R1A ATP6V0D1 BRD9 WDR3 RPN2 ILF2 FAM111A SMCHD1 IK CHAF1B EIF3F MTCH2 DDX21 SQSTM1 PARN MIS18A SLC25A11 SRSF5 WDR89 BRD8 PRIM2 SSBP1 CASP8AP2 CMSS1 SENP7 STIP1 NOP14 BCLAF1 TSR1 PPIL2 CCNK YWHAG TUBA4A CDKN2AIP RCOR1 SLC25A1 UTP14A WDR75 TIMM50 ELMO1 TEFM SF1 SRFBP1 H1-4 RASSF5 DOT1L CBX1 NIPBL FIP1L1 ERCC3 MKI67 FXR1 VDAC1 SNRPA1 ACTR8 EIF3M ANP32E PSMD3 ZNF687 SGO2 POLR1D POLR1F NOL8 RPS24 NUP62 RECQL5 MCM3 RAN CDCA2 PURA NDUFS1 NCBP2 ATF7 ZNF865 PRP4K THOC3 TP53BP1 INO80E H4C1 GTF2H2 CLINT1 ACAD9 PPP1R10 PARL SP140 M6PR DNMT3A INTS11 KATNAL2 HCFC1 SEH1L NUP93 RPS13 POLR2L SKIC8 STRN BZW1 RRP8 THRAP3 UCHL5 AATF SMNDC1 SFN EXOSC5 ABT1 ARPC5L WDR18 XPC TMCO1 HMG20A RPS4X VCP ZNF207 PRPF31 SMC5 TMA16 ADNP KIF2C ARID1A GLIPR2 RPLP0 COX5B SYNCRIP MLLT10 SPATS2 RPL17 NFKBID CD74 MRPL12 ZMYM4 EXOSC3 CNOT7 RBM39 SRSF2 RBM7 NCF2 DDX6 RALY FAM120A DEF6 HIRA DSTN RNF2 CDK1 BRI3BP NOP9 PUM3 VDAC2 ICE1 NSMCE1 RFX5 POLR2C MS4A1 DDX3Y MTREX H1-3 MOB4 BAZ2A RPS15A NOL9 EFR3A PPP1R8 SGO1 KHSRP CCT2 CDC73 ELOB AP2M1 PPIH RPS11 CD48 TERF2 MOGS PHF5A SGF29 MRPS15 RAD50 TINF2 H1-5 TWF2 MICAL2 KDM2A MRPL46 EIF3D IMP4 MDH2 RBM14 PTBP1 CCDC12 BRPF1 CREB1 GTPBP4 PRPF19 PAX5 FRG1 MTA1 ZNF451 PSMD14 PPIE LYAR POLR1G BCL7A RHOA PSMD6 FIZ1 CHD2 BAZ1A APOOL CCNL1 MYEF2 GMFB ZMAT2 FUBP1 PRPF6 EPRS1 WDR76 SMC1B AP2A2 DLD POLR2G PSMA3 ZCCHC8 G3BP2 INTS8 MPND GET4 RUVBL2 ARPC5 RPSA WDR1 SRSF3 HSPA8 PSMC2 BRD4 NUP133 PSMC4 HNRNPF POLDIP3 CBX8 BUB3 RBM5 PSMC1 ITPR2 CCT7 RANBP1 ARPC2 SETD1A CCDC59 PARP1 RBM17 CLTC UHRF1 POLR1A LARS1 EIF1AX DHX16 SMARCA4 CNOT1 RPS29 BRIX1 PHB2 STAU2 MAP4K1 NGDN RBM15B H2AZ2 EIF4G2 CDC40 LRWD1 SATB2 NEDD8 TUBB4B DDX1 FMR1 CWC22 LUC7L2 STAG1 NOL10 MAGT1 SERINC3 DDX17 RRAS2 CCT3 DNAJA1 NBN EIF3G TPM4 CHTOP NFKB2 FCF1 HMGXB4 CORO1A RPL35 FBXW11 SENP3 OSTC SUDS3 GINS3 RRP9 NIP7 SUPT5H RBBP5 ATXN2L XRCC1 CENPQ DOCK8 BCL2L1 AAAS ZNF48 NSD2 DAXX PAXBP1 INTS12 KANSL1 MTA3 SFPQ CHD4 EDC3 PSMD2 CSTF1 EEF1A1 SYNGR2 SRPK1 BRD7 ABLIM1 EPB41L5 BAK1 UTP4 PSMA1 SP100 IARS1 PAG1 MAN2A1 RBBP7 PSMA7 RPS23 HSPA9 LMNB1 RAB35 MBTD1 ATP2A2 MAZ NFKB1 SS18 RAD18 RBBP4 UTP18 SMARCA5 STRBP GIGYF2 PPHLN1 INCENP ARPC1B YEATS4 CKAP5 PDHB SMC4 ALKBH5 MTX1 CHD1 LSP1 YBX1 CCAR2 SRP14 SF3B5 BRCA1 EIF3B POLR2D MPHOSPH8 TERF1 NMT1 PEX14 MSH3 UBN2 SUZ12 ZC3H11A MDC1 SMARCA2 GHITM NAT10 NELFB MORC3 PABPN1 POLR2H MSI2 LSM14A ANAPC7 CDC23 RPL11 ARPC4 HNRNPU PPP1CC EIF5 EXOSC8 SURF6 SRSF9 MCM5 RFTN1 ING2 ORC2 BLM TARDBP KRR1 FARSB EIF3H TAPBP SARNP EMD HSD17B12 TWF1 HSPA4 ASH2L KIF20B ATP6V1B2 ARGLU1 SNU13 YWHAZ DEK ATP5F1C PPIG EMC10 RAB6B MCRS1 EHMT2 AVIL INTS4 PES1 OGT TEX10 PRIM1 TPX2 NRF1 KAT8 ZFX RCC1 SLU7 CUX1 SF3A1 SREK1 RPL32 CELF2 STRN3 EED REL LIG3 TCOF1 YY1 HDGFL2 POLR2E ORC3 ATP5F1B RPS20 KIF20A EXOSC9 CLIC1 TSLIG3B HMGB1 ZNF106 DDX23 RFX1 SNIP1 FLOT2 CCT8 IMMT NOC3L DDRGK1 HSPA5 MCM6 UTP23 WAPL YAF2 ESRRA SNRPF GTF2H3 PAK1IP1 ERH ATP5PD RPS27L CXXC1 DDX39A NCAPG2 RAC1 GNB2 PHF8 SNRPD3 TCP1 TRRAP FLOT1 ING5 KPNA1 BRD1 CALM1 DDX47 CSNK1A1 HNRNPH2 AP2A1 HCFC2 NAA40 POLE NEIL1 KTN1 RANBP2 MSN PCNP HSPA1L PSMC5 ACTL6A ZMYND8 LMO7 PDS5B IQGAP1 HNRNPL RPS14 SHMT2 RRP36 LSM8 RPL14 RSBN1L PQBP1 NCLN PCBP2 TASOR2 RPL23A ATP6V1G1 SLC25A4 HSPD1 SMC2 CTR9 UTP25 RPL23 LEO1 TOP2B LRPPRC TUBB IMP3 CDCA5 ANP32B EIF4G1 SNRPG DHX8 SMPD4 GATAD2A LCP1 MTF2 EXOSC7 SRSF7 NDC1 GATAD2B GNA13 RPS25 CSNK2A2 PLGRKT PRPF8 INTS3 RIF1 H1-1 DCP1A HSP90AB1 SP3 GPATCH4 NOC2L TRMT112 PPIA ZBTB11 PPP1CA CPSF6 RPS6 NOC4L RBM10 ADAR SCAF4 ATP6V0A1 ENTHD1 FUS BCL7C MOCS3 IKZF3 RCC2 PIK3R4 ARID4A GEMIN2 EBF1 MCM2 RPL38 PSMD7 EDC4 POP1 EIF1 ERLIN1 RFC4 CD36 SWAP70 SART3 CANX ENO1 ACTR3 RPS8 CCDC47 MORF4L2 CSNK1E ATP8B4 SPAG5 EIF5A MPHOSPH10 CENPA ETF1 RPA3 CHCHD3 EFTUD2 RP1 DRG1 CCNA2 PCLAF MEF2A RBM25 NXF1 SON NDUFB5 TOMM40 CHERP GPRIN3 SMC3 ZNF771 INTS10 SMU1 SNRNP70 BIRC5 BPTF TPM1 SPATA22 KAT5 HELLS WDR82 ABCD3 RPL9 ISY1 ATAD5 RAD23B NUP214 TDP1 OSBPL8 SRRT WDR46 RPS27A IDH3A PCM1 RRBP1 RAVER1 LARP7 ACTBL2 PCNA INTS2 PELP1 NDUFAF1 DDB1 ZC3H14 ATP6V1A RPS21 SNRPD2 PPIL1 RBM42 INTS5 AK2 GTF3C1 SMARCC2 DDX10 SRRM1 RPL27 NDUFS5 SRSF11 DMAP1 HNRNPC ARF1 PABPC4 PCBP1 RPS19BP1 MSL1 SPEN SUPT6H TAF15 RTCB CENPV TAF5 HNRNPK TMOD3 MYO18A ELAVL1 HADHB PA2G4 PGAM5 MDN1 MBD2 ATAD2B DDX39B YTHDC1 DDX51 CDCA8 RPP38 ZFR TRA2B HNRNPA2B1 ESS2 EIF4E2 SUMO1 RBMX2 SUV39H1 ANXA6 POLR2A DDX24 RANGAP1 PPWD1 FANCI MYBBP1A SLC25A20 ATRX ABCF1 AIMP2 U2AF2 KPNA3 CTBP1 GMPS METAP1 PTPRC RRP1B RBM6 KNOP1 URB1 SNRPA ACIN1 TOMM70 SLC25A5 TBL3 GNAI2 CTCF ATF1 RRS1 ATP5MG EIF4H CORO1C QKI ATP6V1H SMARCC1 WDR36 TFIP11 POP4 MTA2 DPF2 RPLP2 MTPAP BMI1 FUBP3 RACGAP1 TBL1X ZNF143 RRP12 NUSAP1 NHP2 ORC6 EIF2A PRRC2C HP1BP3 FOXR1 RPLP1 CBX3 BMS1 SNRPE SEC13 BUD31 SSB TOP1 NOP53 UTP15 NUCLEOLIN GRWD1 TSLIG3A NUP42 ZC3H8 C1QBP CPNE3 POLA1 NOP2 GEMIN5 LUC7L3 YWHAE MATR3 PCDH15 MYH9 SLC1A5 NUP85 SP110 CUL1 UBE2I KDM5A FANCD2 CSNK1D PHB1 ACTC1 SPTY2D1 ZBTB14 DYNLL2 PRR11 HADHA MACF1 ATP5PB HACD3 POU2AF1 PUM2 DARS1 CDK2 PNO1 KHDRBS1 RBM26 CDC27 MYL12A SNRPB2 CSNK2B ZFP91 ATP6V1E1 BANF1 TOE1 YLPM1 TERF2IP CACYBP EIF4A1 EEF1G ATAD1 PDCD11 ZBTB7A RASA3 FNBP4 MYO5A CIRBP TRMT2A CDK5RAP3 RFC1 TAF4 KPNA2 SFXN1 DYNC1H1 DDX31 RUVBL1 BCL6 NFYC EXOSC6 PLEKHO1 RPRD1A NOL6 ANAPC4 ANAPC2 USP36 SNAP23 NKRF RPL26 ZC3H13 CPM MBD1 SDAD1 NUP205 PSPC1 EWSR1 WDR33 LARP4 HEATR1 RPP25L MRPS2 SPIN1 RAB10 NDUFA9 DNAJA2 EIF3A RPL10 NCOA5 UTP3 PWP1 SSR1 AHCTF1 GDI2 RPS12 POP5 SLC2A1 EXOSC4 AKAP9 IMPDH2 NDUFV1 CSTF2 GTF2I ACTR6 NR2C2 NOP58 MECP2 TKT FEN1 EIF3E RP2 EXOSC10 MYO1E RPL30 CAPZA2 PABPC1 REEP4 SNRPD1 AURKB SART1 MTARC2 CRNKL1 MT-CO2 STUB1 TOMM22 SLC25A12 NAA10 MRTO4 HDAC2 NOM1 ITIH2 HNRNPUL1 RBM15 RPN1 CDCA7L USP7 TRIM28 RBM45 DHX33 POLD2 WBP11 ANAPC1 DDX3X PDCD6 BRD3 REST LYN ZCCHC10 NSMCE2 TUBA1A RACK1 TMEM209 LBR NONO BCAP31 ORC1 NFYB CAPZB SLC25A13 URB2 EIF2S1 DAZAP1 IRF8 DLST RBM3 NUP35 CNOT9 INTS9 CD2BP2 HNRNPA1 KPNA4 RPL13 CGGBP1 BYSL DDX46 SAP30BP KARS1 NUDT21 NUFIP2 CCNB1 SMARCE1 PARP2 IRF2 TAF11 TAF1 ZCCHC9 TUBA1B NACA MTDH BUD23 NDUFA10 PRRC2A HNRNPD RPL37A GTF3C4 ACTB NCAPG NSUN2 RPL7 HSPE1 DNMT1 CBLL1 HNRNPA3 TCF20 CDK11B CDYL FBLL1 SLX9 TRIP12 TCEA1 THOC7 PDIA6 CCDC137 HSP90AA1 RPL18 POGZ KMT2B INO80 YWHAQ MCM7 RPL19 SF3B6 CASZ1 INTS7 NDUFS3 CTDSP1 GNB1 TBL1XR1 CEBPZ KPNB1 CENPI RPL22 MLEC TPM3 THYN1 COIL SRSF1 RPP14 TAF2 SF3B4 CTDSPL2 SF3A2 RPL31 DAD1 RPL36A MAP4 PRPF4 PPIL3 DDX5 BAX SF3A3 VAPA MAGOH RPL7L1 CCT4 AIMP1 MLLT6 UQCR10 PURB TRAM1 AKAP8L RBM28 WTAP ACTR2 EPC1 TOP2A MEN1 PLEC TOR1AIP1 LAS1L HSPA14 H1-2 RPL21 DDX50 ARPC3 RPRD1B WDR43 XAB2 RSL1D1 GNL3 TMEM214 CLIC4 NUGGC RPA1 RBMXL1 DHX38 CWC15 GPKOW UPF1 CELF1 GNAS RBM27 GNL2 FBL PRDX4 NUP43 LIMA1 NOL11 SAP30 DIDO1 FKBP3 VAPB TRMT1L TOPBP1 EXOSC2 RSF1 PLRG1 PHF2 SAMM50 EIF4B SND1 LCT DHX15 PKM ARMC10 POLR1B NCBP1 SKP1 DNAJC17 NTHL1 EMG1 RBM8A GTF2H1 NUP160 RNPS1 HK2 ACTN4 MORF4L1 DLAT KIF4A RPL4 PSMD12 PHF14 SFSWAP DDX55 PSMD11 CAPZA1 CDK9 RIOX1 HNRNPAB NCAPH2 ABCF2 ATP6V0C PHF23 CPSF1 WBP4 SET DIMT1 MYH14 VARS1 CDC16 HSD17B10 RPF1 ATP5F1A INTS13 DDX20 SAP130 PRKAR2A HNRNPH1 TP53 SCAMP2 KIFC1 EIF5B SMC6 TICRR FKBP8 ZC3HAV1 EBNA1BP2 LDHA CYBB ZC3H15 CWF19L1 USF2 DDX41 METTL16 RREB1 NOP56 RPP40 HDAC1 DHX9 AGK ZNF329 PHGDH RBMX SRP9 ALDOA ESF1 KRAS ORC4 TMPO NOLC1 ZNF319 POLR1C CENPC CTNNBL1 CACTIN PDS5A ZC3H4 LAMTOR3 ZNF280C RFC3 UTP20 GLYR1 RASAL3 AP1G1 PGK1 RPL24 ANAPC5 KIF23 API5 HDLBP XRN2 WDR74 RMDN3 RPL6 GTF2H4 NOL7 NPM3 SRRM2 THOC2 EIF6 ARHGAP11A KDM1A BCAS2 POLR1E POM121 RPS26 RPL12 MIDEAS AKAP8 DNAJC11 NSMCE4A NPM1 ZCRB1 PHF3 BOD1L1 RPS28 RUNX1 MYO1C POLD1 RPL15 SSRP1 H3C2 SUGP1 UBL5 H2AX LRCH1 PHF6 FLII APEX1 NSD1 SIN3B NUP107 RPL35A PSIP1 EIF3K PPP1R9B GAR1 NUP155 PNN RPS19 VRK3 SLC7A1 SYPL1 PRKCB KIF2A NUP98 DRAP1 UQCRH U2AF1 FARSA RFXAP COPS5 CSTF3 RPL3 DIS3 ZCCHC7 CHD3 SRSF6 RRP7A EMC3 C1orf35 YWHAH GTF3C5 TBP SNRNP200 PBRM1 SNW1 ZFP62 NFRKB SEC61A1 NSL1 ARPC1A RCL1 PHC3 TIAL1 VPS72 RPRD2 YTHDF2 HNRNPA0 THOC6 OCIAD1 LSM3 NSD3 SRCAP SNRPC NSUN5 RPS3 STOML2 PAF1 FYN PCID2 SCAF8 UTP11 DHX36 RBM22 CUL4B ILF3 TFEB SPTAN1 LAMTOR1 MBNL1 CAD PRKACB MRGBP CENPH RARS1 UQCRC1 RALA LIG1 NUP153 CHD7 MYO1D SYF2 FYTTD1 RPS17 RPS2 RPS3A MAK16 WIZ SIPA1 CFL1 PSMA6 SMARCD1 YBX3 HNRNPM CCT6A SAFB2 PRPF3 EHMT1 SCAF1 ATP6V1D TCERG1 NOL12 THOC5 GNL3L ATAD2 BAZ1B DDX27 ISG20L2 SLC25A3 ZRANB2 RPL27A VRK2 HNRNPUL2 DDX49 KIF22 RAE1 CHAMP1 STT3A ZNF22 CPSF2 RBM19 LACTB ZC3H18 LRRC59 RPS15 DNAJC8 HMGB2 NUP37 SRP72 MRE11 RPL7A TOX4 RBBP6 PMF1 RPP30 REXO4 PRPF38A NUMA1 TFRC MYCBP2 ARID2 RRP1 LSM2 NLE1 SIN3A GNG2 CCDC86 TUBB2B NDUFS2 CDC42 DHX30 MYH6 SP1 SF3B3 VEZF1 KRI1 DDOST STAG2 TRIM56 CCAR1 ZNF512 WDR12 PSMB7 NVL SMC1A DOCK2 RAD21 PHF10 PTBP2 HMGN5 PNKP VTI1B HNRNPH3 TPR RPL13A CCT5 WDR5 TAF9 ZHX1 RPS16 SNRNP40 RFC2 IWS1 SYMPK STRAP PSMA4 SRSF4 RFC5 RBM34 CSE1L GNAI3 SLTM PSMC6 DERL1 VRK1 MACROH2A1 PTBP3 CCDC124 EZH2 H2AC20 KRT76 DHRS7B MEAF6 GAPDH ZNF148 ZNF830 DNAJC7 ZFP82 SAFB DKC1 CECR2 MCM4 MT-CO1 ACTR5 INTS6 WDR55 PPAN PDIA3 STAU1 DYNC2H1 CENPF NSMCE3 POLR2I POLR2J CHMP4B CMAS CWC27 RPL18A LAMTOR2 HELZ2 EEFSEC DDX42 AQR SMARCD2 RPS5 CDKN2A CDYL2 TRA2A ACAT1 CBX5 NOP10 COX6B1 AP2B1 RPL8 SUMO2 NELFA KMT2A DDX54 YWHAB
Column: 41467_2024_51166_MOESM4_ESM.xlsx-Exp_2_Fwd-Gene_ID

Paper: PMC11322606 (part 1 of 2)
